Source: Rummagene, which extracts columns of genes from supplementary tables. Genes are given as human symbols even where the study used another organism, and not in the table's order.

Genes (1082): TMEM256, EIF3G, EYS, ATP5MC1, SNX29, UQCRQ, OCIAD1, RNF5, CNBP, GUCA1C, COX8A, EMC4, FUNDC2, PKM, VBP1, SLC25A4, TXNDC12, ABHD14A, AP1S2, PSMD12, PET100, LAMTOR4, EEF1G, SPTSSA, FMC1, EMC7, RPL8, EIF2S2, UQCC2, SUMO2, NXNL1, MT2A, GRPEL1, HNRNPA1, PSMB6, KLF6, GPX1, BEX3, TOMM20, SET, NME2, PSMA5, SNX3, DYNLT1, HPRT1, TMEM59, LAPTM4B, NARS1, RABAC1, NEGR1, COPE, SPCS1, HIGD2A, ARL6IP5, LSM12, BTG1, RPA3, MAP7, FNTA, PEBP1, NRG1, ATP5IF1, MRPL36, M6PR, COX11, MRPL40, COX6B1, NEDD4L, TPT1, COX7B, CABP4, NEDD8, COPZ1, FBXL17, PFN1, MRPL4, NOP53, TRAM1, TBCB, TXNDC15, BAD, NAA38, H2AC25, MARCKS, BAZ2B, MRPS7, PSMA4, SERBP1, TRAPPC1, BOD1, ZNF787, PHB1, TCEAL8, LGALSL, ZCCHC17, RPSA, RTRAF, PTMA, ROMO1, ILF2, TSPAN3, ENO2, MED19, PCNA, NDUFB9, RPS7, PRDX2, ZSWIM7, FH, ATXN7L3B, NME1, IMP3, LRRC24, GJD2, PSMB5, MRPS18B, PIN1, CADM2, ZBED11, TERF2IP, GABARAPL2, DDX39B, KDELR1, PFN2, RPS12, SERPINF1, SCAND1, MRFAP1, KHDRBS1, THRB, MYDGF, ELOC, C18orf32, ATP5F1B, TTR, SSNA1, CHCHD2, ITM2C, NDUFB7, SMYD3, DUT, CHCHD5, GPX4, SDHD, NRCAM, MLF2, TMEM230, RNF7, TMEM108, ATRAID, ATP6V0C, EBPL, PPP1CB, UBE2M, AURKAIP1, METTL9, RHO, SPAG7, PSMD4, ZNF428, ANAPC16, CCT2, JPT1, TMEM14B, ERG28, EXOC4, BORCS7, ARPC1A, BUD23, COMT, PEX39, PDZD2, SNRPB, GPHN, MORN2, ASAH1, BNIP3, AP2M1, KCNB2, DMAC1, MPPED2, RPL7A, YBX3, COX5A, RPL37A, UBE2L3, HTRA1, GRB10, PRXL2A, MT-ND5, EEF1E1, ADK, RPS3, PCNP, TRAPPC5, COX4I1, ACTR6, CFL1, SDHC, CREG1, PHPT1, SAP18, UNC119, SARS1, KRT10, TOMM6, RPS13, RPL27A, NAPA, RHOA, SNF8, EIF3E, SAT2, ZFAND3, PEA15, ANK3, ARL6IP1, POLR2G, ANKRD37, NDUFS8, CDC34, JTB, H1-10, SIK3, ATP5PO, AP2S1, TEX264, ISCA2, ROGDI, ITM2B, FKBP8, CUTC, JUNB, ATP5F1D, PPIB, VPS28, EIF3F, TCEAL4, DST, SSR3, MYL6, COX6C, EIF4E, CSNK2B, COL4A3, LDHA, KRTCAP2, CCT3, PCBP2, ESRRG, RPL15, CNIH4, NRL, GADD45GIP1, ANAPC11, PRMT1, ANAPC15, TMEM50A, TALDO1, RPL12, MT-CYB, GNGT2, UQCRB, HIKESHI, RIDA, UBE2N, ERH, RAN, ANP32A, COX7A2L, RPS14, RSL24D1, MAP2K2, CYCS, RPS19, ALDOC, NOL7, GABARAP, MRPS22, FAM89A, PDE6G, COXFA4, FRYL, HAT1, ATP6V0E2, MRPS21, ATP5MJ, CDC42, NDUFA2, RWDD1, MT-ND4, NDUFV2, RNF150, PCBP1, GNB1, UQCRC1, PSMD8, OSGEP, IGSF11, PSENEN, CAMLG, MRPS23, MTHFD1L, PNRC1, NDUFB8, CALM1, ATP6V0B, MDH2, HSD17B12, H4C3, PGAM1, KIF1B, RPL5, IFI27L1, RPL13, PTGES3, MACF1, PRDX5, HINT2, PTGES2, DHRS7, H3-3B, FSD1L, FDPS, EIF3I, ITPR2, CYC1, SMIM30, SNAP91, RAB3A, UBB, CCNI, APEX1, LAMTOR2, RPS5, TMCO1, SMS, TUBA1B, H3-3A, NR2F6, ATP5MF, PARD3, EIF3K, UFC1, ATXN1, TCEAL3, PPIA, RPS28, COPS8, RPS9, TUBB4B, GSTO1, ACTG1, MRPL34, PUF60, CWC15, RPL28, MRPS34, SUMO1, RAD23A, GCSH, PRELID2, TAF7, UQCR11, CDH2, RPN2, YWHAE, SDHAF3, POLR1D, ATP5MG, TUSC2, MEIS1, ANO2, NUDCD2, DSTN, PDC, SELENOW, LSM4, LAMTOR1, EPB41L3, RBM4, EEF1B2, RPS29, SOD1, DCTN3, ENO1, MT1X, SELENOK, TMA7, ANTKMT, NACA, FAU, RPL34, DDOST, TUBA4A, ISCU, SMIM7, HSF1, ECHS1, NBEA, SEC22B, SF3B5, PPA1, RAX2, SNCB, DYNLL1, BLOC1S1, MGST3, ARLN, ARR3, SCP2, ATP1B2, NDUFA8, NDUFS1, EIF1, CHLSN, GLRX5, PDCD5, IFI27L2, AFF1, RBX1, STOML2, GTF3C6, ATP6V1F, RBM3, EIF3M, RANBP1, DPCD, STMN1, MRPS16, RPL35A, HAX1, TOMM7, CCT7, RPS6, SNRPC, HCN1, MRPL51, DDAH2, CKMT1B, TRMT112, MIF, FAIM, EEF1A1, CCT4, WWC1, GET1, ARF1, RPL11, RBM8A, TUBA1A, COX7C, LIN7B, GRAMD1B, NUCKS1, CIB1, RPL23A, HDDC2, AK1, SNRPD2, RPS8, RPL7, NDUFB6, MRPL27, GNGT1, MACROD2, PRKRA, PDHB, SNRPA1, DNAJC8, TMED4, EDF1, AGTPBP1, ADGRV1, STRAP, ATP5MK, DPY30, ATP6V0D1, PHB2, ARL5A, OSBPL1A, TSEN34, TSR2, SEC61G, COX5B, COMMD6, DHPS, PKIB, TPMT, SLC24A2, NCBP2AS2, MICOS13, NUDT16L1, CHCHD10, LDLRAD4, HNRNPK, RPL10A, CHMP2A, CALM3, POLE4, LAMTOR5, THYN1, MYL12A, RPL41, NDUFA6, ASB8, RPS15, H2AJ, MT-CO1, NDUFA13, LRBA, DLG2, CBX3, MRPL13, VDAC1, MOCS2, PIGP, WBP2, ARL1, ISCA1, ETFRF1, RPL4, STUB1, SMARCB1, DDIT3, XTBD1, ERP29, MYL4, CD63, RERE, TBCC, MTLN, NDUFAB1, UBA52, ARPC3, ATP5MC3, RTN4, BTF3L4, GET3, PBX3, HNRNPA0, IFT22, TPI1, RPS20, PPFIA2, RPS21, RPL9, MXRA7, WDR54, PFDN5, AIPL1, EXOSC6, FOS, CACNB2, RPS15A, FAM120AOS, CACNA2D1, GABARAPL1, UBXN1, COX17, TRIR, MRPL15, MRPL28, SLC25A11, BCAP31, PEX5L, RTCB, TOMM22, TMBIM6, HNRNPH2, EIF4A2, APOO, ACBD5, LSM7, DRAP1, NDUFS2, OPN1MW, FIBP, GLO1, RPL6, CAMK2D, TMEM70, NT5C3B, ATP5PD, RPL3, LSM8, RBIS, SSB, ANAPC13, DEPP1, PSMB3, RPL37, METTL5, CCSER1, RPLP1, PARK7, TMEM160, PCBD1, ECI1, PSMA7, OSBP2, BTF3, PPCS, PINK1, PDE6H, HLA-C, YIF1A, CIRBP, CALR, ARL2, NDUFB5, MRPL57, PAM16, TIMMDC1, COX14, GUCA1B, TSG101, CEP15, GTF2A2, NCOR2, PSMA6, C12orf57, POMP, SLC25A3, DCTN2, DYNLT2B, HEBP2, RPL38, MAML2, COX6A1, LEPROTL1, TM2D1, ATP5PB, JKAMP, PLEKHB1, PTMS, YIPF3, DDRGK1, PRR16, PCDH15, RDH12, HSBP1L1, SCG3, SF3B6, ATP5F1E, MRPL54, RPS25, CA2, AGPAT3, NDUFB10, RNF181, MZT2B, SEZ6L2, NDUFA7, IER3IP1, THOC7, EIF1B, LHFPL3, ARL3, SRRM4, MICOS10, RORA, RPS10, TRAPPC4, SEC61B, MRPL22, RPL10, P4HTM, DBP, SLC25A5, UQCRFS1, RACK1, SNRPN, MT-CO2, NDUFA11, RASGRF2, RPS16, ATP5F1A, DHRS11, EEF2, FMN1, POLR2C, CHCHD1, RAB5IF, NDUFS5, NRG3, POLR2I, DNAJA2, HNRNPF, PSMD9, C1QBP, TMEM14C, UQCRH, MAP1LC3A, SNRPE, MOB4, JUN, CUTA, SIVA1, SELENOS, RPS4X, COPS9, NSMCE3, B3GAT3, ARL15, FAM229B, MAP4K3, OLFM1, PHF5A, MSRB2, SGIP1, PSMC2, UBC, RPS17, RPS19BP1, RPL23, GNB3, PNKD, H1-2, PPP4R4, U2AF1, DTNBP1, LSM3, CLTA, NDUFS7, GNAT1, NDUFC1, PPP4C, FIS1, ARL6IP4, VDAC2, TIAM2, NDUFB2, B4GAT1, CADPS, NDUFB1, CIAO2B, EIF5A, COX7A2, SNRPF, GAMT, BRI3, PDE1C, RPS24, USH2A, MTIF3, UQCC3, SEC11C, OCIAD2, DLD, ATP5PF, CSTB, NDUFAF3, DUSP1, ITGAE, COA5, IQGAP2, NTM, RPL22, RPAIN, VDAC3, HIGD1A, TTC32, LTAP1, TUFM, PHYH, NDN, CUEDC2, CFAP298, RPL29, SSR4, BSCL2, SELENOT, PGK1, CDC26, PSMA3, PAIP2, VTN, DPM3, PHAX, EAPP, NDUFA5, SRP9, EGFLAM, SMDT1, SCAPER, ERLEC1, BEX4, PROM1, PRCD, MAML3, RCVRN, NDUFA1, ETFB, NDUFB4, CXXC5, RASAL2, PSMB1, NDUFB3, TSPYL1, ISOC1, HINT1, SERF2, ATP6AP2, DAD1, SWI5, GHITM, XRCC6, RPL32, MDH1, VEGFB, SRA1, MPC1, PIGH, UQCR10, PDHA1, RPL14, LSM5, FAM135B, SS18L2, PCM1, MBD5, PPID, COMMD8, RHOBTB1, PSMA1, PGRMC1, ATP6AP1, TAF9, NEUROD1, GON7, YBX1, RPS26, LARP7, YWHAB, ESD, RPL18A, MRPL55, ANKRD17, CDKN2D, DCTN6, EID1, RPL36AL, MTCH1, CLTB, ATP6V1E1, CPLX4, RPS3A, FKBP3, BANF1, XYLT1, BUD31, SAG, RPL39, NDUFS6, GAPDH, LMAN2, LYSET, RPL19, NAA20, RPL13A, TXN2, C15orf61, OAZ2, CAMK1D, GTF2B, TMEM107, PSMA2, RPL17, LSM1, ATP5MC2, PKIG, GPN3, TMEM126B, AASDHPPT, RPLP0, CHURC1, GTF2H5, EMC6, RTF2, ACP1, SFMBT2, SEPHS2, UBE2S, MRPL20, ANK2, MAGOH, TMEM258, AIMP1, TAF12, SNRPD1, PTPMT1, USP34, HACD3, RER1, SNRPD3, BACH2, CPE, PSMC5, OST4, FRY, MYL12B, COPS6, SNRPG, MRPS18C, MT-ND3, VMA21, MRPL18, CC2D2A, RPGRIP1, PRPSAP2, OSTC, RNF187, NDUFS3, ELOB, SARAF, MRPS24, UBL5, MARCHF1, FHOD3, DDT, RPL26, MED8, PPP1CA, LARGE1, KCNV2, RPL30, SPCS2, TMEM9B, REX1BD, MRPL33, ZNF385B, R3HCC1, PTGR1, SRP14, RPL27, SLC4A7, CDKN1B, MYO3B, POLR2K, ARF5, IK, SLC25A6, JUND, DEFB119, TSTD1, COA3, ACTB, RPS27A, SIX6, MRPS33, NDUFC2, STMP1, RPS18, SUB1, MRPL21, MRPL43, LRFN2, MDP1, RNASEK, DRD4, RPL35, ROM1, TMEM9, RAPGEF4, CCDC85B, CCT5, DCAF1, MT-ATP6, RPS2, PSMD7, TIMM8B, SSU72, PPM1E, BBLN, TMEM14A, PSMD6, BRK1, RPS23, HSBP1, VAMP2, WDR83OS, BLOC1S2, OAZ1, BAG1, SNU13, TMEM208, ENY2, RTBDN, PSMB2, PFDN2, MAGEF1, ASIC2, RPS11, PRDX1, LDHB, CD59, SKP1, PDLIM1, LNP1, PPDPF, ADIPOR1, COPRS, CISD1, COBLL1, ALKBH7, ATPAF1, BNIP3L, RPL21, HMGN2, MT-ND4L, CKB, CALM2, COPS4, FRMD4B, H2AZ1, ACYP1, SELENOF, HAGH, FTH1, PRDX3, SAR1B, SYF2, PPP1R7, RDH8, AGAP1, AGBL4, PRDX6, SBDS, MRPL41, NGRN, SNW1, GUK1, RPL24, PLEKHA7, ARL4D, CHMP5, TIMM17A, NDUFB11, ATP5F1C, SUMO3, TMBIM4, PRELID1, YPEL3, RPL18, MPLKIP, EIF2S3, TXNL4A, POLR2L, NSFL1C, FAM177A1, TMED2, EIF4A1, GUCA1A, MPC2, UROS, DNAJC19, PCSK1N, NHP2, ATP6V1G1, EIF4A3, COX16, MAGI2, PSMC4, TMEM219, GSTP1, SMIM26, MSI2, C1orf122, RIMS2, GALNT13, ZCRB1, UNC50, MED4, TXN, MRPL14, RPL36, STX12, MAP1LC3B, MOAP1, SPAG16, NPM1
Column: 40246_2025_796_MOESM10_ESM.xlsx-DM-gene

Genes (1419): SMCHD1, MRPS21, FAU, SUB1, INTU, GAMT, ATP5F1E, NXNL1, LIMCH1, RAB3GAP1, H3-3B, TIMM17B, XKR4, PACRG, SMAD2, CYC1, CFL1, PBX1, POLR2I, PLXNA4, DTNA, DLG2, COX20, NSA2, DCTN3, PRDX1, NDUFA6, RERE, FANK1, ETFB, CCDC14, UBE2E2, TMEM117, NDUFC2, RHOBTB1, CNGB3, MORN2, MCF2, RCAN1, MON2, UBR3, MRPS7, EMB, NGRN, SRSF3, ATF4, TMED4, SFMBT2, COPZ1, PINK1, KMT2E, KIAA0825, RPS15A, MRPL21, RPS2, ZBTB20, STIM2, LSM4, NR6A1, SNAP91, DAP3, NTM, CDKL5, NOS1AP, CALM2, TCF12, MTHFD1L, ST3GAL3, CAMK1D, TMBIM4, SRPK2, L3MBTL4, WSB1, SLC24A2, ANKRD33B, PDAP1, BTF3, RCVRN, LUC7L3, RPL32, RPS28, ACAP2, LMAN2, UQCR11, CHMP5, HINT1, MBNL2, SARAF, PHF21A, ATP5MC2, RAB5IF, WDR54, NPTN, ZNF608, MICOS10, RBM8A, EIF3E, KRTCAP2, DAAM1, TAFA3, SMIM26, WBP2, POLR2J, NAALADL2, ATP5PF, UBL5, PRTG, ATP9B, ATP5F1D, ATP5F1B, ARPC2, PRDX5, NDUFB5, SNRPE, VAMP2, CDC42, NDUFA9, PSMA6, RPL14, DDX17, NDUFAF8, PDZD2, SAP18, DIAPH2, ASIC2, SYNE2, JMJD1C, P3H3, MPC1, ARID1B, POU2F1, TBCA, SMDT1, EXT1, SPATA6, ZNHIT1, GNAT2, ANKS1A, PRDX2, ANKRD28, PIN1, GPHN, ZSWIM5, PBX3, CALR, PRCD, AK1, PCBD1, PARK7, LSM3, GPX4, MSH2, CEP350, VDAC2, POLR2G, PITPNM2, RPS11, TTR, NRCAM, CPEB3, SLC25A6, B3GLCT, ERH, AGAP1, SDHC, DPY30, TMEM108, SEPTIN4, SSR2, PSMD4, ITSN1, ASH1L, DOCK8, KLF12, ANKRD26, STON2, HPRT1, SCAPER, XKR6, NEBL, GUCA1B, MBD5, RPL17, MSI2, ADCY1, EVI5, PTPN13, GABARAPL2, MAP3K1, KIF21A, SRRM3, GBF1, RASAL2, RPL34, MYL12B, PSMB2, CALM1, RPL12, SELENOW, DDAH2, HSBP1, TMEM256, SETD5, ANK2, HCN1, TMEM50A, TRMT11, RPL39, SIK3, PARP1, MAB21L1, MICU2, ADGRL2, MALT1, NAA20, CBX3, NDUFB2, ANKRD12, RPL11, DPM3, SCN2A, PLEKHM3, FIBP, TUBB4B, ATP6V0B, MAPKBP1, SLC60A2, ATP11A, CISD1, CACNA2D1, TTC17, MYL6, MYO3B, RPS17, CCT8, DNM3, EEF1B2, PRDX6, SHPRH, EIF4B, FMC1, HS3ST3B1, TTC8, PSMB7, ABCC5, RPS20, PET100, PHPT1, CSNK2B, SRP9, TUBA1A, RPL7, COL4A4, UBA52, DZIP3, SRGAP3, CCDC85B, SPAG7, H1-2, NDUFS8, MSRB2, SMARCB1, RAB3A, RPS3, ARID2, C12orf57, VTI1B, RPL13, MFSD11, NUCLEOLIN, SNRPF, HSPA8, TMA7, ITPR2, ZEB1, KCNV2, PALS2, SAMD12, MRPL47, ROGDI, ZCCHC7, PIP5K1A, BRK1, DPYSL3, PPP1R9A, ECHS1, ZNF385B, MEIS2, KCNB2, CAMTA1, NR3C2, VEGFB, NDUFB6, KAT6B, RPL29, NDUFA12, UFC1, RPL26, COG5, GRB10, YPEL3, STUB1, CD63, TMEM237, TXNL1, ATP6AP2, XPO4, SLC4A7, BABAM2, ATP6V1E1, PLEKHA7, SSBP2, PFDN2, ATXN7, COX6C, ATM, AGTPBP1, RPL7A, PDE8B, PSD3, EIF3G, ANK3, UBE2S, RIMS2, ZNF706, COMMD6, RNF144A, TSTD1, C1QBP, FCHSD2, EIF3I, WDPCP, MLLT3, KIF13B, COX6A1, VPS29, C18orf32, EMC7, ATP5PO, COX17, CELF1, TUFM, GOLGA8A, ROMO1, OGA, PCBP3, USP32, GCSH, AIP, GRAMD1B, AUTS2, ZBED11, CCT3, BCAP31, RPS26, KAZN, DDIT3, RNF7, COBL, COX5A, NFU1, THSD7A, ROM1, MRPS18C, ATP5PD, NDUFA8, FER, ANKS1B, GABARAPL1, RIMBP2, IQSEC1, ATP8A2, PABPC1, BEX1, DUSP26, SPIDR, TMCC1, CCNI, RHOA, NDUFB1, HNRNPF, RPL30, ITCH, XYLT1, ZNF638, SLC12A2, RPL35A, ACTB, ANP32E, ARF5, MYL4, RPL4, PFN1, PPIB, DPH6, TBCB, THRB, TIAM2, HS2ST1, ARL6IP1, MRPL20, TRAPPC9, NLK, BEX2, TOMM5, RAD51B, PLEKHB1, RPL36A, MGST3, TBL1XR1, SNRPD3, DAB2, DIP2B, RABGAP1L, HIVEP2, PEA15, MAP7, HDDC2, STXBP4, TPI1, MRFAP1, KIF9, BAD, DENND2B, PARD3, MPC2, FOXO3, AAK1, SAG, ATP6V1F, ZFAND3, NDUFA2, NCKAP5, MYO9A, MARK3, RAB11B, CUTA, TXNL4A, MRPL41, SNRPD2, ARHGAP32, BCO2, PPP6R3, RER1, CACNA2D4, ELOB, DDT, LAMTOR5, ANAPC13, ASPH, TRMT112, COX6B1, DPF3, AHI1, OSBPL9, PIK3C2A, SDC2, NEDD8, RPL6, ZNF516, GTF3A, LAMTOR4, ITFG1, TUBA1B, CDKAL1, JARID2, MYCBP2, SCG3, PCCA, RUFY3, CRADD, PRXL2A, RACK1, EIF3F, CABP4, FAM120B, COX7A2L, NME2, MACF1, GUCA1C, PPP1R7, PPFIA2, PRICKLE2, AGBL4, COX4I1, MIF, MRPL15, RPL19, MEF2A, ZC3H12B, LIMS1, COL4A3, PPM1H, PCSK1N, MAML3, MRPL14, SELENOH, CCT7, WWP1, VGLL4, CEP164, PACS1, GRINA, CADM2, MAP2, RPS6, DST, DACH1, ENO2, DYNLT2B, DDHD1, ARB2A, CLTA, ITGA6, SV2B, RTN1, PCBP1, ATP5MJ, FBXL20, GUCA1A, DLG1, VTN, MAP1LC3B, FHIT, MTCH2, ULK4, NAA25, CASZ1, TRIR, RPS16, MARCHF8, COX8A, SMYD3, RWDD1, LAMTOR2, NFAT5, COX11, RNF187, KMT2C, TMEM160, BRAF, ATP5MF, RPS27, NRG3, BTG1, TMEM230, ALKBH7, SLIRP, PTMA, COPE, PNKD, CCT2, PAN3, SDHB, ZMYND8, NDUFS2, FRMD4A, UBE2M, ACO2, FMN2, SELENOK, NME1, MRPL18, CHCHD10, TRIO, EPS8, TOP6BL, MRPL43, BTBD9, ERC2, FRYL, METTL9, RAD23A, LDHA, WWC2, NIPBL, ANK1, RELCH, RPS9, RDH12, R3HCC1, DOP1A, RPL23A, PPP3CA, CALM3, EIF3M, COX5B, PSPC1, ANP32B, STPG2, POLR1D, PPM1E, APOO, RPA3, WWOX, IFT88, GNAT1, SSB, CWC15, FAM168A, SPCS1, YWHAE, RAP1GDS1, AIPL1, UBB, UQCC2, ZCRB1, ZNF292, ZNRF2, ANO2, VOPP1, MAP4, NOP53, FAF1, MPP4, RPL27A, SEM1, NDUFB11, CNTN1, ARL6IP4, COBLL1, BAZ2B, H3-3A, ENAH, RASGRF2, BBLN, PHLPP1, PHYH, FTO, GLG1, EFR3A, SLC12A6, PELI2, AP1S3, SAT2, C19orf53, RORA, C15orf61, CCDC146, MICOS13, LCLAT1, SUMO1, ARPC3, SOD1, DYRK1A, PRELID1, ATP6V1G1, PAIP2, CADM1, NCOA1, KANK1, JTB, MAP2K2, AKT3, DPCD, TXN, NDUFV2, SKP1, DENND4C, CELF2, DYNLL1, RPL23, PLEKHA5, WWC1, SEC11C, LCORL, RPLP0, RPL18A, SERF2, NDUFB4, STMN1, UQCRH, DOCK9, CIAO2B, LSM5, TUSC2, DEFB119, RPS14, BMPR1B, RICTOR, PGK1, MAP4K3, RPS8, SCAND1, MOAP1, KDM4B, NCOA2, BNIP3L, AMBRA1, H1-10, RNF130, ERBIN, PTBP2, PIN4, GOLGA1, SYNE1, MZT2B, RPL21, ARHGAP12, HIPK2, PSMA2, BRI3, ABCA4, KIF1A, EIF1B, SNRPN, DLGAP2, NBEA, SLC6A6, TOMM22, NDUFA7, WDR7, HSP90AB1, ITM2C, RPL35, SNX25, CACYBP, AURKAIP1, DRAP1, CDIN1, HAX1, PRELID2, ATP5PB, SPCS2, RPS19, ADGRV1, MRPL33, EIF4A1, DHPS, SSR4, CDKN2D, GABRB3, ZNF428, MORF4L1, JAK2, H2AZ1, SSBP1, EIF4G3, NCAM1, RPLP1, NCOR2, SNU13, PAM16, PFDN5, CLSTN1, GNGT2, IQGAP2, SLC24A4, H4C3, CECR2, ATP5IF1, NTNG2, UQCRB, ZNF385A, PEX5L, LDLRAD4, LRPAP1, NF1, SNCB, SF3B6, SPECC1, COX14, MAPK8, CDK8, ARMH3, BRWD1, RFX7, AUH, FBXL17, RPL9, RTF2, EPB41L1, TOMM7, LTAP1, MCC, PPIA, COPS8, PDCD5, IFT22, MCUR1, ABHD14A, MEF2C, PSMB1, RFX3, LENG8, RPL28, IMMP2L, EAPP, USH2A, NCALD, BMPR2, PKP4, RSL24D1, TMEM14B, TPT1, MDH2, LARGE1, NDUFB9, MSH5, ALDOC, EML1, PCDH15, LAPTM4B, YWHAB, ACTG1, TUB, TBC1D5, MAK, DENND5B, EHMT1, GET3, VDAC1, HSP90AA1, RPL18, STRADB, CNGA1, MSR1, COPRS, PRR16, RAX2, DNAJC8, AFF4, NPM1, REV3L, CAMK2D, GAPDH, ARL2, CHD7, IER3IP1, BBS9, PGAM1, TLCD3B, PSMB4, EEF2, HIGD2A, EEPD1, SYT14, RPS12, CYCS, VTI1A, HERC3, SLC35F4, PTMS, RPS10, RAD21, PSMA3, TAF10, SORL1, PCLO, CA2, NENF, RPL36, BACH2, SPIN1, BANF1, MTIF3, SNX29, NACA, LDHB, RPL36AL, PCM1, RSL1D1, SERPINF1, ECHDC2, UBXN1, JPT1, ACTN1, CCT6A, TOMM6, R3HDM1, AEBP2, P3H2, CDK13, EPB41, RPS25, ADAMTS3, DMD, EEF1D, FRMPD2, LPP, RNGTT, UQCRFS1, COPS9, NAPA, ADCY2, VPS28, RPS4X, RPS3A, NDUFA5, NDUFA1, ATP6V1B2, FAIM, RPS13, FTH1, MCF2L2, GUK1, CLASP1, TMEM59, RPL10, NEDD4, ECI1, PDC, MARCHF1, MRPL52, HS3ST5, GTF2H5, VPS13D, TSR2, FMN1, RTRAF, CIRBP, SLC25A5, FRMD4B, COA3, CDC26, CKB, COX7A2, TAFA4, ARF1, RPAP2, IGF1R, POMP, FSTL4, CHMP3, SRRM4, RPS7, PTK2, MRPL13, TMBIM6, CATSPER2, PDE6A, ABCA5, TOM1L2, AFF1, RBX1, LRFN2, CNIH1, ATP6V0E2, SMG6, ATRAID, B3GALNT2, MTUS1, CDH2, MPP7, TUT4, TMEM147, SYN2, ELOC, RPL10A, PSMA1, ADAM19, PDHA1, EIF2S2, ATP5F1A, WNK1, TNRC6C, LRCH3, NEDD4L, PUM2, NDUFAB1, MEIS1, ELP5, LINGO2, CCDC124, GET1, YBX1, LHFPL3, C1orf122, SLC7A2, GSK3B, CSTPP1, HIGD1A, ZMYM2, RBIS, NDUFS6, DNAJC19, ARLN, TTC3, QKI, CLTB, CADPS, ZNF609, EDF1, GADD45GIP1, RAN, NDUFAF3, RPL41, IFI27L2, KANSL1, SLC23A2, OCIAD2, CAMSAP1, RPL37A, NOP10, NDUFB7, UXT, RABAC1, COX7B, SPAG16, RAPGEF2, ENO1, VCL, FRY, ARL4D, XPO1, SOS1, FBXW7, PCBP2, NHP2, CDC34, CC2D2A, CDC42BPA, LARP1, WDR83OS, RPS19BP1, CLEC16A, GLMN, YPEL5, NPEPPS, SPRED1, SRP14, PDE6H, ADK, CRACD, DHRS7, DMAC1, LSM7, TLN2, ZSWIM6, EIF3K, NUDC, TCF4, RPS21, ESD, TNKS, XRCC6, PTGES3, GNGT1, STRAP, BICDL1, GHITM, SLC1A2, TTLL5, GLRX5, MRPL34, COXFA4, ACP1, POLR2K, MTMR3, YAF2, CSNK1G1, SLC25A4, SIK2, CHCHD2, ARPC1A, PRDX3, ARHGEF12, MRPS24, LGALSL, MRPL51, AFF2, GDAP1, EIF4A2, RARB, DOCK3, SYT1, RPL13A, GPATCH8, GNB3, NAA38, MYO9B, NRF1, MAP1LC3A, ATAD2B, MXRA7, RPL37, HMBOX1, RNF150, BMPR1A, PSMC3, RPL24, RPS5, FSTL5, EIF1, NUMB, SCMH1, ZNF462, SND1, PPP4R4, ARIH1, CALB1, SH3GL2, EYS, SF3B5, FARS2, TMEM14C, IGSF11, BOLA3, NEGR1, FUNDC2, HMGN3, SET, ATP8A1, EXOC4, PSMA7, ATP5MK, FTL, NDUFS7, ARR3, SERTAD2, GTF3C6, ANAPC11, ANAPC16, MLXIP, PEBP1, NRL, SUMO3, VWA8, UNC80, USP34, COMMD8, MLF2, UQCR10, ATP2B1, CACNB2, COPS6, FIS1, ARL15, MRPL40, RNF181, PTPRN2, MYO5B, RPL22, TMEM232, EEF1G, RPS24, MLLT10, OAZ1, EGFLAM, ATP5MG, AP2S1, ANKH, MAP4K5, MKLN1, XRN1, CNBP, CCSER1, PRKACB, MRPL27, PSMD8, GRK7, NDUFA3, UNC13B, UBC, CHMP2A, KDM6A, TALDO1, THOC7, DNAAF9, MAML2, TNRC6A, POLE4, CABIN1, NDUFS3, BNIP3, H2AC25, DNAH7, ATP5F1C, CPLX4, RPL38, RTBDN, SNRPD1, VPS13B, PIAS1, PDE1C, GTF2A2, RABGEF1, MED13L, PSMB5, HECTD4, DCAF1, ACACA, SLC44A1, PPP2R2B, ENY2, XPR1, MAGI1, HMGN2, SSU72, KDM2A, TERF2IP, CLASP2, CPQ, SGCD, NDUFC1, RNASEK, EMC6, STXBP5L, KRT10, WDFY3, PSMC5, RPS27A, GALNT13, KIFC3, CAMSAP2, SNF8, RPL8, SBF2, SORBS2, DTNBP1, MEGF9, GLO1, MRPL54, HEG1, SMS, STAG1, OST4, ARL6IP5, CREG1, SEC61G, ETNK1, DYNC1I1, VPS13C, NDUFB8, TMEM258, NT5E, RPL31, PPA1, ZNF536, KLHL29, COX7C, MTCL1, MDH1, ATP5MC3, RPGRIP1, COX16, TRAPPC5, NDUFB3, STK3, TENM2, RPS15, RPL5, ESRRG, ATP5MC1, PCNP, CAMLG, KGD4, NDUFS5, STXBP5, UBR5, RAPGEF4, ARMC9, PACSIN2, U2AF1, ATXN1, HIBCH, FGF12, RPSA, RCBTB1, ATP6V0A1, NOL7, EIF3L, STK33, LAMTOR1, SLC25A3, SMIM30, TOMM20, POLR2L, MAGI3, RHO, ATP6V0C, CABP5, KSR1, TNRC6B, EEF1A1, PSMB6, TRIM33, RYR2, ATP6V0D2, EID1, FNIP2, C2CD5, USP15, GSTP1, TLE5, ANAPC15, BAG1, EPB41L3, YBX3, SEC61B, ARHGEF11, PHB1, CSTB, BTRC, RPL15, PDE6G, NDUFB10, MAN1C1, NT5C2, ATP5ME, TEAD1, TIMM8B, LCOR, CSPP1, KCNB1, LRBA, GABARAP, WDR17, PIGP, N4BP2L2, CYTH1, SUPT3H, MRTFA, PRKN, GNB1, TRAPPC1, SEMA6D, SNX3, BLOC1S1, BUD31, WNK2, IK, AP2M1, HAGH, PSMB3, ATXN7L3B, ARL3, PPP3CC, MRPL57, SNRPG, RPS18, DHRS11, RPL3, ADIPOR1, PRMT1, JAZF1, MACROD2, DAD1, DSCAML1, OAZ2, ARFGEF1, PROM1, FGD4, DSTN, NUBPL, LRRIQ1, OSBPL8, PKM, SIL1, DENND1A, FKBP3, ROCK1, PPM1L, ANKRD17, NRG1, NDUFA13, ANP32A, MAST2, GNAS, FKBP8, HSPA12A, NDUFA11, ARHGAP42, FAM135B, TMEM244, BCAS3, GOLGA4, BEX3, LRCH1, STAU2, MPPED2, BEX4, RPL27, AMPH, ERC1, UQCRQ, GLS, EIF3H, FAM177A1, CCDC148, AVL9, GSE1, TMEM219, RALGAPA1, RPS23, EMC4, KDM4C, CUX1, ATE1, PPDPF, ERP29, PNRC1, SPPL3, DYNLRB1, RPS29, PLCD4, UNC119, ZNF148, SGIP1, RALGPS1, FHOD3, PHIP, RPLP2, EXOC6B, AP3B1, TBC1D22A, BIRC6, SCFD2, SELENOF, EML5, MAGI2, PHB2, FSD1L, MRPS23, FAM78B, COA5, SUMO2, RALGPS2, HNRNPA1
Column: 40246_2025_796_MOESM10_ESM.xlsx-nonDM-gene

Paper: PMC12261546
